Gene lists read by software from the paper's tables and supplementary files (Rummagene). Names were converted to human gene symbols, whatever the organism studied; row order is not kept.

Genes (85): ABCC5, ACR, ADAMTS5, ADAP1, AHRR, ALK, ANGPT1, ANKRD11, APBA2, ASTN1, ATP11A, ATP9B, BCAS1, BID, CACNA1B, CACNA2D3, CADM2, CAMTA1, CATSPERE, CCR2, CERS3, CFAP47, CLCA4, COL11A1, DIP2C, DLGAP2, DMD, EFCAB11, ERMP1, EXOC2, FARS2, FGF12, GOLGA1, HMGXB4, HUWE1, INSL5, LDLRAD4, MACF1, MAGED1, MAN1B1, MBOAT1, MGST2, MIER2, MLC1, MOV10L1, MTNR1A, MYOM2, NAV1, NCAM2, NEB, NFATC1, NLGN1, NLRP4, PANX2, PCBP3, PDGFC, PDIK1L, PPARGC1A, PPME1, PPP1R12C, PRKN, PTGER3, PTPRN2, PXDN, RBFOX2, ROR2, RPS6KA2, RUNX3, RYR1, SAMD8, SKI, SLC4A10, SNTG2, SYT1, TMEM132D, TPCN2, TPO, TRAF7, TTLL10, TUBGCP6, VAV3, VCX3B, ZNF236, ZNF444, ZSWIM5
Column: PHY2-4-e12730-s001.xls-Table_1-Unnamed_2
Caption: Table S1. The peak location of ChERBP binding site and the nearest gene list  Click here for additional data file

Paper: PMC4814887
